Paper: PMC13518878
Gene lists read by software from the paper's tables and supplementary files (Rummagene). Names were converted to human gene symbols, whatever the organism studied; row order is not kept.

Column: v1.xml--Unnamed_0
Genes (6): OAS1, STAT1, IFITM1, IFITM3, LY6E, CXCL10
